Paper: PMC10509194
Gene lists read by software from the paper's tables and supplementary files (Rummagene). Names were converted to human gene symbols, whatever the organism studied; row order is not kept.

Column: 41467_2023_41220_MOESM5_ESM.xlsx-Supplementary_Data_9-Unnamed_4
Caption: high-altitude taurine-zebu-yak hybrid (Zhangmu cattle, ZMC) (Table 1, Supplementary Figs. 1, 2a, Supplementary Data **2, 3**)  Supplementary data 1-16
Genes (225): WNK2, KDSR, PEX7, HDAC4, TLN2, EGR4, FREM1, EP300, FANCC, FER, RPGRIP1L, ERBIN, ANO10, DCAF7, UNC80, WAPL, DOCK2, BPIFC, RFX7, NALCN, KCNQ5, BAZ2B, ANK2, EHD4, CDK4, NOL7, CPNE4, LPAR3, FBN1, ADK, ALS2, GNAQ, KIF14, CD46, TOX, EBF1, TBX5, SDK1, KIN, TAPBP, FAF1, DPH1, RCC1L, DRGX, PARG, ANKH, FLI1, DIP2B, CLVS1, MKLN1, TBX21, AFF1, F13A1, RITA1, FOXO3, PON1, SETD7, MYO15A, RNF24, SLIT1, FBXW11, HPD, SND1, AVL9, PDPK1, CLIP1, TOX2, SDHA, PTEN, TBXAS1, USH1C, TTI2, ABCD3, MYLK2, MMP2, PCSK2, SHPK, RNF4, CASP7, COPS7B, ABI3BP, ANK1, AGO1, ABTB2, DIP2C, SULT1C4, MEIS1, FOXK2, DHX57, FARP2, TSTD2, PLCG1, GOSR1, PTPRF, CDHR3, ERCC6, FSTL5, SMAD6, CCM2, CERT1, GSDME, VSIR, BCL7B, AP3B2, CSF1R, TPST1, SSH2, MYOM3, PLD1, EDEM3, HPSE2, WDR31, MED4, ARFGEF2, AFAP1, KSR1, CLSTN2, ODF2L, PRORP, IGF1R, TTC27, PALB2, SP1, MAML3, PARM1, UBE2Z, PDE7A, C1RL, FBLN5, IP6K1, MCM2, NFKBIZ, PDE1A, SRP72, DCT, DKK3, TNPO3, EBF4, ILKAP, GMEB2, AAK1, TTC1, USH2A, GPHN, WDFY2, OSBP, CDAN1, CALD1, KAT6A, EPHA6, XRCC2, PARD3, OPCML, ZNF592, PSMD9, ACER3, CHD2, RIC1, FHOD3, CSMD1, RIF1, MEI1, TAF2, MYO16, GCN1, VWA8, LEO1, PLPP4, CUX1, POLR2B, HAUS6, TAOK3, CMC1, C2CD3, FBXO21, BICC1, RC3H2, ERG, PDE4D, HACD2, RBM33, VPS8, COG2, ESYT1, WWC2, FMNL3, UPF2, RSRC1, DAPP1, SPECC1L, ASXL1, WBP1L, MTSS1, SNX25, MYO5B, ZBBX, NSUN3, RHOJ, FNIP2, DERL1, TEP1, BMP3, SF3B1, TRIM2, KLF9, XPO6, MORN1, OPA1, MICU1, ERCC5, ASH1L, EPHB1, FUBP3, UTP6, CADM2, DGKG, PTPRE, MTCL1, SLC8B1, ASTN2, MAP1B, TNKS2, ACVR1, TPRG1, NXN

Column: 41467_2023_41220_MOESM5_ESM.xlsx-Supplementary_Data_15-Unnamed_5
Caption: high-altitude taurine-zebu-yak hybrid (Zhangmu cattle, ZMC) (Table 1, Supplementary Figs. 1, 2a, Supplementary Data **2, 3**)  Supplementary data 1-16
Genes (177): RWDD1, WDTC1, ENPP3, ANO1, PECR, NR4A1, KIF9, SCFD1, HACD3, GSG1L, AAK1, VOPP1, SS18, CPVL, FBXW11, SYT12, MTBP, ATG7, BIRC6, VSX2, AGO1, KIZ, SIK2, ACTN4, TPRG1, ACVR1, CLCA2, EHMT1, PRC1, SFPQ, JAZF1, DISP1, SLC51A, IGF2R, CD1A, PARM1, HSCB, TLK2, CD109, TEX2, NPLOC4, XKR4, STX12, ZZZ3, ANK1, ASCC1, CRTC2, TNS3, FBN1, VAMP1, TMCO4, PRG3, VAPA, ANAPC16, FHOD3, GRHL1, OSCP1, ASPM, NIPA1, SUSD6, SLK, LPIN1, TLL2, CIMAP2, PTPRQ, CD44, ACBD6, HECW1, BMPER, DIP2C, PKHD1, NALCN, SYT13, BUB3, ESYT2, CEP89, RCC1L, PSD3, LIMK2, CLSTN2, FGR, MCTP1, SLC37A3, GOSR2, CXXC4, NAV2, TIMP2, MGST2, ITPR2, DOCK2, MND1, CHD2, CHD5, TAFA1, CNTD1, PDE1C, GML, ARL6IP5, SIAE, EPHB1, RGS12, NCOA7, THSD8, BACE1, DGKG, IPMK, TMTC1, ARFGEF2, SGIP1, NFYC, RAI14, GRIP1, EPHA5, BIRC5, TRPM8, TTC3, TMTC2, ITK, HERC1, WDR33, BIN3, ADK, NME7, DDX24, MAP1B, FOXP2, ZFP28, MICB, TAF2, PML, TRPM7, TRAK2, POLR3F, PMS1, CFDP1, ERCC1, CAMLG, DMRT1, TIMD4, ATOX1, ICAM2, TLE6, CHD6, RGS2, IL6R, CBY2, SRRM4, G3BP1, LIPC, KIF19, MYO1D, CASP2, ODAD4, GAN, PGM5, FRK, RPA2, PER3, PLD5, CST11, KCNK2, GLI2, ESYT3, ADAD1, CUL3, AQR, RBM42, ITPR1, DIP2B, RTN1, CASP6, RNF17, MAPT, BANK1, ALG8, MYO1B, XRN2
